Paper: PMC4951264
Gene lists read by software from the paper's tables and supplementary files (Rummagene). Names were converted to human gene symbols, whatever the organism studied; row order is not kept.

Column: oncotarget-07-17970-s001.xlsx-1B_VS_R1_差异筛选-Gene_Symbol
Caption: DEGs between LV-Rac1b and LV-puro cells and 505 DEGs between LV-Rac1b and LV-Rac1 cells (**Table S1**)
Genes (468): NXT2 TMEM164 RSRC2 DUSP28 RSRP1 KLHL24 COL4A2 CGN DPP4 ZFP69B BEX2 KCNH2 TMSB4X B3GALNT1 MEOX1 NEFL ELAVL1 NIBAN1 PNMA3 RPP25 APBA2 ITGA3 ENSA FGF11 PRDM8 GREB1 FLNA PDGFA CAP2 TMEFF2 PMEL SP110 HSD17B1 RPS18 ATL3 ANGPTL2 VAV3 SLC7A11 NME5 NPTX1 TIPRL H2BC12 BARX2 TPPP PXDN EPHB1 HCCS EPHA4 MYOD1 CNRIP1 HLA-DMA HSPB1 STC1 CYBA JAKMIP2 DPYSL3 ANXA5 MOCOS ALDH1A3 PRTFDC1 GLB1L3 CDKN1C HIRA BST2 PLAAT3 RBFOX3 TRIM56 ALG13 HPSE AGO3 CAVIN1 GDF10 PLEKHB1 PRRT2 TKTL1 SLC2A10 BACE2 ZCCHC12 TIGD1 FOXE1 TRPC1 SLC27A6 PPP2R2C SLC10A4 CUL9 POU4F2 SNAP25 ATF7IP DUSP23 FIGNL2 TWIST2 CYP2U1 ODC1 PRKAB2 NSUN4 RAB39B ZNF687 RTN4RL1 RNASE4 DPYSL4 SLITRK3 PEX39 CXCL6 RADX SH3BGRL3 TP53I3 SLC35D3 RAB26 CFI MAT2A TMEM38A ZBTB2 OLFML3 PODXL SCG5 TXNIP SLC1A4 H2BC5 DNAJB9 BDH1 C1orf56 IFI35 TOE1 SLC24A5 TP53I11 DNAJC15 SLC25A32 RBM8A APOBEC3B HDLBP ANKRD28 CEBPG NKX2-3 SAGE1 TAL1 BCAT1 PLCL1 TDRKH ZSCAN16 SLC44A5 PIR LYSMD1 TMEM220 LYPD1 H2BC11 STS PLK2 CFH SMTNL2 RIN2 NPY1R BCHE SLC7A3 DDX19B PPM1F FAXDC2 CHM PRSS23 RBM47 FBXO4 RAB6B EGR1 SERPINF1 RPS15A MEX3B TIPE1 MAP4 C1orf54 GIT2 NOTCH3 VAMP8 MPZL1 ZIC3 SLC25A43 FEZ1 SFT2D2 TFAP2A INPP5D WDR26 CADPS2 MAP3K20 ANK2 HMOX1 HYI CLIC4 ENPP2 CSTF2 PCDH8 GPM6A AMMECR1 NDUFAF7 OGFRL1 SACK1H NKX2-8 CD8A FGFR1OP2 PLA2G4A FABP6 RSKR BDNF GDF15 PTGS2 SYNCRIP RIBC2 TFPI2 PGAP4 DEK RAMP1 S100A11 MTG2 PTX3 CPS1 LHX1 ARMCX2 RARA FBXL16 PPP1R1A AKNA CRMP1 TRMT13 MEGF10 NMI MYO7A TMEM255A PAX1 CEP43 ACOT9 RARB MSL3 CCDC3 CA8 RAB32 CLN8 MAFF RNFT2 AMIGO2 NELL1 CDA HSPB8 DEPP1 PCYT1B IGSF21 MED16 ZNF649 GTPBP6 FUCA2 SPICE1 ZNF22 INA APOC1 METTL1 RERG UPP1 NSD2 HNRNPR GPR68 HHEX CHSY3 PAPOLA AHNAK2 RBM43 FOXC1 PCDH1 GCA SEMA3C TXNL4B LAMP3 XBP1 ZNF30 ATF6 HLA-DRB5 LMOD1 ANKRD37 ITM2C PSMD9 RAB3C PVALB IGSF1 AGGF1 ARRDC4 CRLF1 RALGPS1 CXCR4 PPP1R1C NEFM ACSS3 MAOB CYP4X1 MAPK9 STXBP6 CRISPLD1 NHLH2 TIPARP GSTO2 F8 GPC4 INAVA KDELR3 IFITM3 ARNT ZNF608 ABHD1 CAMK2B SYK ACSL4 PRPF3 ULK2 SESN2 KRTAP21-2 TRIB3 GALNT14 RPRML ACADL SLC8A1 SOX4 SELENBP1 RIT1 ABI3BP TPD52L1 ZBED3 CRTAC1 OXCT1 KIF1A RINL BMPR1A GJB7 VPS26C ABI2 SMARCA1 APOLD1 ALKAL2 SLC30A6 SETDB1 CCDC80 PRPS1 MYEF2 RGS17 ELAC1 EIF3J ZNF114 KRT222 SNX27 RPS6 KLK8 TUBB8 TCP10L PIGW CD109 RGS2 SLC16A4 ZNF449 TMEM216 IGFBP5 LRRC34 MTMR11 SLC27A2 CNTNAP2 POGZ ODAD3 B4GALNT1 RAC1 OSMR GPC2 TMT1A OLFML2A SOWAHC H1-2 FAM50B PRKCB KIT HSPA4 HLA-DOB DUSP8 BKGD QPCT EYA3 CYB561 SERTAD4 SYTL5 FLNB MMP11 MLLT11 SRSF11 POU3F2 EVA1C TRIB2 INHBE JAKMIP1 TMEM200A TMEM170B PRKDC SATB1 LANCL1 MARVELD3 H2BC21 EMP1 STMN3 KRT8 SS18 SULT2A1 IGFBP6 ULBP1 SUSD4 OTUD7B CTPS2 COQ10B PNPLA4 SLIT2 IER3 LRRC3 FUT4 FAM133A CLSTN2 TLX3 TNFRSF9 AHR CD47 ESX1 CALCB NUPR1 DZIP3 GOLPH3L EFNA3 WDR44 OTX2 RHOF GYPC KANK1 EXO5 OLFM1 AGMAT NQO1 PRUNE1 HBE1 ST6GALNAC5 GJA5 RPRD2 TRO AP1M2 RGMA ALDH1A2 MRPS25 TNFRSF10D BCL6 G0S2 RAB3A ANGPT1 GSTM4 EFNA4 SLAIN1 SYNM ZNF880 HOXA13 MID2 GAD1 SV2A PARM1 CTH BTN2A2 MYLIP GAS7 MAOA PNPO SMIM3 TRIM25 FOXQ1 OAS3 TNC
